Paper: PMC9050280
Gene lists read by software from the paper's tables and supplementary files (Rummagene). Names were converted to human gene symbols, whatever the organism studied; row order is not kept.

Column: DM2022-7286645.nxml--Protein
Caption: obtained. Therefore, the molecular docking of 11 informative proteins with phenytoin was carried out (**Table 3**)  Docking results of the active components of phenytoin with odontogenic/osteogenic genesBMP4COL11A1FGFR2IGF2MDKMMP2PBX1S1PR1SCN5ATGFB3TIMP1
Genes (11): BMP4, COL11A1, FGFR2, IGF2, MDK, MMP2, PBX1, S1PR1, SCN5A, TGFB3, TIMP1
